Paper: PMC11319205
Gene lists read by software from the paper's tables and supplementary files (Rummagene). Names were converted to human gene symbols, whatever the organism studied; row order is not kept.

Column: 41588_2024_1819_MOESM3_ESM.xlsx-S_Table_5-Unnamed_18
Genes (212): A2M ADAM12 ADAM15 ADAM17 ADAM9 ADM AGRN AIMP1 ALCAM ALOX5AP ANGPT1 ANXA1 APOE APP AREG ARF1 BMP4 BMP5 C3 C5 CADM1 CADM3 CALM1 CALM2 CALM3 CALR CCL17 CCL19 CCL2 CCL21 CCL5 CD2 CD274 CD320 CDH1 CDH2 CDH3 CDH5 CELSR1 CFH CLEC11A CLSTN1 CMTM6 CMTM8 CNTNAP1 COL18A1 COL1A1 COL4A1 COL5A3 COMP COPA CRLF1 CSF1 CX3CL1 CXCL10 CXCL11 CXCL12 CXCL13 CXCL14 CXCL16 CXCL2 CXCL5 CXCL6 DCHS1 DKK2 DLL4 DSC2 DSC3 DSG2 EDN1 EFNA1 EFNA5 EFNB2 ESAM F11R FAM3D FAT1 FAT4 FBN1 FBRS FGF14 FGF7 FLRT3 FN1 GAS6 GDF15 GMFB GPI GPNMB GREM1 GRN GSTP1 GZMB HDGF HEBP1 HGF HLA-A HLA-DMA HLA-DRA HLA-E HLA-F HMGB1 HMGB2 HSP90B1 HSPG2 ICAM1 ICAM2 ICAM3 IGF1 IL16 IL18 IL1B IL1RN IL33 INHBA ITGA4 ITGA9 ITGAL ITGAM ITGB1 ITGB2 JAG1 JAG2 JAM2 JAM3 KITLG LAMA2 LAMB1 LAMB2 LAMC2 LAMC3 LGALS3 LRPAP1 MANF MDK MIF MMP13 MMP9 NAMPT NECTIN1 NECTIN2 NENF NFASC NID1 NPNT NTN1 NTN4 NUCB2 OCLN OMG PCDH1 PCDH7 PDGFA PDGFB PDGFC PECAM1 PENK PGF PIK3CB PKD1 PLAT PLAU PLEKHO2 PLXNB2 PPBP PROS1 PSAP PSEN1 PTDSS1 PTGS2 PTPRC PTPRF PTPRM PVR ROBO1 ROBO2 RTN4 SAA1 SCGB3A1 SELE SELL SELPLG SEMA3B SEMA3C SEMA3F SEMA4D SEMA5A SERPINA1 SERPINE1 SERPING1 SFRP2 SLIT2 SPN SPP1 TFPI TGFB1 TGFB3 THBS1 THBS2 TNC TNFSF10 TNFSF12 TNFSF13 TNFSF13B TNFSF14 VCAM1 VEGFA VEGFB VWF WNT2 WNT5A YARS1

Column: 41588_2024_1819_MOESM3_ESM.xlsx-S_Table_10-Unnamed_7
Genes (239): ABCA3 ACKR1 ACSL1 ADAMTS1 ADAMTS2 AEBP1 AGER AGR3 AIF1 ALOX5AP ANKRD1 AOC3 APOC1 APOE AQP3 AREG ARHGDIB ARL4C ASPN ATP13A3 BMP1 BPIFB1 BST2 C11orf96 C1QA C1QB C1QC C1QTNF3 C1S C3 C3AR1 CAT CCDC3 CCL2 CD14 CD163 CD24 CD248 CD44 CD52 CD53 CDH1 CDH3 CILP CLDN18 CLEC3B CLU COL11A1 COL12A1 COL14A1 COL15A1 COL16A1 COL1A1 COL1A2 COL3A1 COL5A1 COL5A2 COL6A2 COL6A3 COL8A1 COL8A2 COMP CORIN COX4I2 CPA3 CPE CPXM2 CRLF1 CST6 CTHRC1 CTSC CTSK CTSS CYB5A CYSTM1 DEPP1 DES DKK3 DMBT1 DSG2 DSP EDIL3 EDN1 EDNRB ELN ENAH ENC1 F13A1 FABP4 FABP5 FBN1 FBP1 FHL2 FN1 FNDC1 FOS FRZB FSTL1 GDF15 GLUL GOLM1 GPC1 GPM6A GPX8 HCLS1 HHIP HMOX1 HPGD HSD17B4 HSPB1 HSPB6 HSPG2 HTRA1 HTRA3 ID1 ID4 IFT57 IGF1 IGFBP3 IGFBP5 IL1RN IL33 IL7R INHBA ISLR ITGB2 ITGB5 ITGB6 ITGBL1 JAG1 JCHAIN JUNB KRT17 KRT19 KRT7 KRT8 LAMB3 LAMC2 LAPTM5 LEPR LGALS1 LOX LPL LRRC15 LRRK2 LTBP2 LUM MARCO MDK MEST MFAP4 MFSD2A MLPH MMP14 MMP2 MMP23B MMRN1 MRC1 MRC2 MS4A7 MSLN MSR1 MUC5B MXRA8 MYLK MZB1 NBL1 NCF1 NR4A1 NREP NRGN OLFML2B PCDH7 PDK4 PFN2 PHLDA3 PIGR PLXNB2 POSTN PPIC PPP1R12B PRX PTK7 RASSF2 RBM47 RGCC RGS5 RRAD RUNX1 S100A2 S100A4 S100A8 S100A9 SCGB3A1 SDC1 SEC11C SERPINF1 SFRP4 SGK1 SLA SLC15A3 SLC39A8 SLC40A1 SLIT3 SLPI SMAD6 SOCS3 SOD2 SOD3 SPI1 SPINK1 SPON2 SSC5D ST3GAL4 STAB1 STEAP4 SULF1 SUSD2 SWAP70 TACSTD2 TAGLN TAP1 TAX1BP3 TCF21 TGFBI TGOLN2 THBS2 THY1 TMEM100 TMEM130 TNC TNFAIP3 TNXB TPM1 TPM2 TPPP3 TYROBP VWF WIF1

Column: 41588_2024_1819_MOESM3_ESM.xlsx-S_Table_10-Unnamed_17
Genes (350): ABCA3 ACAA2 ACKR3 ACP5 ACTA2 ACTG2 ADAMTS1 ADGRG1 ALDH2 ANXA1 ANXA3 APOC1 APOD AQP3 AREG ARHGAP45 ARHGEF1 ARL4C ASPN ATF3 ATP13A3 ATP1A1 ATP5IF1 ATP6V1C2 BAX BCAT1 BIRC5 BMP1 BPIFB1 C16orf89 C19orf33 C1QB C1QTNF3 C1R C1S C1orf116 C3 C5 CA3 CCDC80 CCL2 CCL21 CCN2 CCNB1 CCND1 CCR2 CD14 CD163 CD24 CD248 CD44 CD53 CD79A CD9 CDC20 CDH1 CDH3 CDK1 CDK19 CDO1 CFD CHCHD10 CHI3L1 CIB1 CILP CKAP2 CKS2 CLDN3 CLDN7 CLEC3B CLIP4 CLK4 CLU COL12A1 COL15A1 COL16A1 COL18A1 COL1A1 COL1A2 COL23A1 COL3A1 COL4A3 COL5A1 COL5A2 COL5A3 COL6A3 COL8A1 COLGALT1 CORO1A COX7A1 CPE CREG1 CRLF1 CST6 CTHRC1 CTSB CTSC CTSH CXCL12 CYB561A3 CYP4B1 CYSTM1 DBP DCN DES DNAJC15 ECT2 EDN1 EDNRB EGR1 ELN ELOVL1 EMC4 EMILIN1 ENAH ENC1 EPCAM EXOSC7 F3 FABP4 FAM107B FBLN5 FBN1 FCER1G FIBIN FN1 FOXJ1 FXYD3 FXYD6 GADD45B GALNT18 GAPDH GDF15 GNG5 GPAM GPM6A GPNMB GPRC5A GPX8 GREM1 GSTO1 GTF2I GUCY1A1 HBEGF HDC HES1 HMGB2 HMOX1 HPGD HSPB6 HSPG2 HTRA1 HTRA3 HVCN1 ICAM1 ID1 ID4 IDH2 IFI30 IGF1 IGFBP6 IKBKB IL4R ISLR ITGAL ITGB6 ITGBL1 JCHAIN KIF23 KRT17 KRT18 KRT19 KRT7 KRT8 LAMB3 LAMC2 LAPTM4B LARS2 LCN2 LGALS1 LGALS3 LHFPL2 LIPA LMNA LPCAT1 LSP1 LTF LUM MALL MALT1 MAPRE3 MARCO MBIP MDK MDM2 MET MFAP5 MFSD2A MGST1 MKI67 MLPH MMP12 MMP14 MMP2 MMP23B MMRN1 MRC2 MSLN MSR1 MTUS1 MUC1 MUSTN1 MXRA8 MYH11 MYH14 MYLK MZB1 NAPSA NCF1 NCOA4 NDNF NDUFA12 NDUFB2 NDUFC2 NME5 NPC2 NR1D2 NRARP NREP NTRK2 NUPR1 ODC1 OLFML2B OLR1 OSMR PCBD1 PDGFRB PDIA4 PHLDA3 PIGR PLAAT3 PLAC8 PLCG2 PLD3 PLD4 PLPP3 PLXNB1 PLXNB2 PML POLR2L POSTN PPIC PPP1R12B PRNP PSMB6 PTGR1 PTGS2 PTK7 PTPRF PXDN RAC2 RACGAP1 RAN RASSF2 RBM47 RETREG1 RGS4 RNF213 RNH1 RTKN2 S100A11 S100A14 S100A4 S100A6 SCARA5 SCGB3A1 SCGB3A2 SCNN1B SCNN1G SDC1 SEC14L3 SEMA3E SERPINE1 SERPINE2 SERPINF1 SFN SFRP1 SFRP2 SFRP4 SFTPD SLC11A2 SLC12A2 SLC16A1 SLC16A3 SLC20A1 SLC34A2 SLC40A1 SLPI SMOC2 SNX7 SOD3 SPINT1 SPINT2 SPMIP6 SPOCK2 SPON2 SPP1 SSC5D ST14 ST3GAL4 ST3GAL5 STMN3 SUB1 SULF1 SUPT4H1 SYNPO2 TACSTD2 TAX1BP3 TCF21 TF TGFBI TGM1 THBS1 THBS2 THBS3 THY1 TMC4 TMEM258 TMEM50B TMPRSS2 TNC TNIP3 TNXB TOMM7 TOP2A TP53INP1 TPM1 TPM2 TPPP3 TREM2 TRMT112 TUBA1A TUBA1C UBE2C UNC93B1 UQCR10 VCAM1 VMP1 WDFY4 WFDC2

Column: 41588_2024_1819_MOESM3_ESM.xlsx-S_Table_11-Unnamed_1
Genes (1431): ABCA1 ABCB4 ABHD5 ABL2 ACE2 ACKR3 ACOD1 ACOX1 ACSL4 ACSS1 ACTA2 ACTG1 ACTL6A ACVR2A ADA ADAM12 ADAM15 ADAM17 ADAM19 ADAMDEC1 ADAMTS12 ADAMTS13 ADAMTS18 ADAMTS9 ADCYAP1 ADGRE2 ADGRF5 ADH5 ADIPOQ ADM2 ADORA2A ADRA2B ADRB3 AGAP2 AGER AGK AGTR1 AGTR2 AGTRAP AHR AHSG AIF1 AIP AIRE AKAP1 AKAP12 AKIRIN2 AKR1B10 AKT1 ALDH1A2 ALDH2 ALOX15 ALOX5 ALX1 AMBRA1 AMH ANGPTL2 ANGPTL3 ANK3 ANKS6 ANTXR2 ANXA1 ANXA7 AP2M1 APC APC2 APEX1 APLP2 APOC1 APOE APP AQP5 AQP7 AR ARHGAP31 ARHGAP4 ARHGEF2 ARID1A ARID2 ARRB1 ARRB2 ASCL5 ASXL1 ATE1 ATF2 ATF3 ATF4 ATG5 ATG7 ATP1A2 ATP5PO ATP6V1C2 ATXN1 AXL AZGP1 B3GNT2 B4GALT1 BAALC BACH1 BACH2 BANP BAZ1A BCAP31 BCL2L1 BCL2L11 BCL3 BCL6 BCOR BDNF BGN BHLHE40 BICC1 BID BIN1 BLACAT1 BLM BMAL1 BMP10 BMP2 BMP4 BMP7 BMPR1B BMX BNC2 BNIP3L BRCA1 BRD2 BRD4 BSCL2 BSG BTBD7 BTG2 BTNL2 C1QA C1QTNF1 C1QTNF12 C3 C3AR1 C5AR1 C9 CABIN1 CALR CALU CAMP CAPNS1 CARM1 CASP1 CASP6 CASR CAV1 CBFB CBLL1 CBX5 CBX7 CCBE1 CCHCR1 CCL1 CCL2 CCN1 CCN2 CCN4 CCN5 CCN6 CCNA1 CCND1 CCR1 CCR2 CCR5 CD14 CD163 CD180 CD200 CD226 CD274 CD300LD CD38 CD40 CD44 CD47 CD81 CDC14A CDC20 CDC6 CDCP1 CDH1 CDH16 CDK5R1 CDK6 CDKN1A CDKN2A CDX1 CDX2 CEBPA CEBPB CEBPD CEBPE CEL CERT1 CHADL CHCHD10 CHEK2 CHI3L1 CHRNA1 CHRNA5 CHUK CIP2A CISH CKS1B CKS2 CLCA2 CLCF1 CLCN5 CLDN5 CLDN6 CLEC14A CLEC1B CLEC4A CLEC4G CLIC4 CLOCK CLTRN CLU CMTM3 CMTM4 CMTM8 CNBP CNOT6L CNR1 CNR2 CNTN1 COL1A2 COL2A1 COL3A1 COL4A3 COL5A1 COL9A1 COLGALT1 COLQ COPS5 COX4I1 COXFA4L2 CPEB1 CPXM1 CRBN CREB1 CREBBP CREBZF CREM CRTAP CSF1 CSF1R CSF2 CSF3 CSNK1A1 CSRP3 CST5 CTBP1 CTBP2 CTCF CTDSP1 CTNNB1 CTNND1 CTSG CTSK CUL3 CUL7 CX3CL1 CX3CR1 CXCL12 CXCL14 CXCL2 CXCL8 CXCR3 CYB5R4 CYBA CYBB CYGB CYP19A1 CYP1A1 CYP1A2 CYP1B1 CYP27B1 CYP4A11 CYSLTR1 DACT1 DACT3 DBN1 DCN DDB1 DDB2 DDIT4 DDR1 DDR2 DDT DDX1 DDX17 DDX3X DEF6 DEPTOR DES DGCR8 DGKD DICER1 DIO1 DIO2 DKK4 DLGAP1 DLGAP3 DLX1 DMD DNM1 DNM2 DOCK10 DPAGT1 DRD2 DSC2 DSCAM DSG2 DSP DUSP1 DUSP10 DUSP4 DUSP5 DUSP9 DVL3 DYSF E2F1 E2F5 EAF2 ECE1 EDN1 EDNRB EED EEF1A1 EEF1D EEF2K EFEMP1 EFNA2 EFNA3 EFNA4 EFNA5 EFNB1 EFNB3 EGF EGFR EGR1 EGR3 EHF EHMT1 EIF2AK3 EIF2B5 EIF2S1 EIF3E EIF4A3 EIF4E EIF6 ELK1 ELK3 ELN ELOVL2 ELOVL3 EMD EN1 ENG ENTPD5 EOMES EPAS1 EPCAM EPHX2 EPO EPRS1 ERBB2 ERBB3 ERCC6 EREG ERN1 ERN2 ERO1A ESR1 ESR2 ESRP1 ESRP2 ETS1 ETV4 ETV5 EXOC8 EZH2 EZR F10 F11R F2R F2RL3 FA2H FABP4 FABP5 FADS2 FAIM2 FAM120B FAM3B FANCC FAP FAS FASLG FASTKD4 FBLN2 FBLN5 FBN1 FBXL5 FBXO22 FBXO31 FBXO4 FCER1A FCGR2A FDX1 FECH FERMT2 FGF10 FGF12 FGF2 FGF21 FGF8 FGFR1 FGFR2 FGFR3 FGFR4 FH FHIT FHL2 FICD FKBP10 FLCN FLI1 FLOT2 FMOD FN1 FNDC3B FOLR1 FOS FOSB FOSL1 FOSL2 FOXA1 FOXA2 FOXC1 FOXC2 FOXF1 FOXF2 FOXL1 FOXM1 FOXO1 FOXP3 FOXP4 FOXQ1 FPR2 FTO FUT8 FZD5 FZD7 FZD8 GABBR1 GALNT14 GALNT3 GALNT4 GALNT6 GATA1 GATA2 GATA3 GATA4 GATA6 GATAD2A GBP2 GCH1 GCN1 GDF15 GDF2 GFER GFRA2 GGCT GIP GIT1 GJA1 GLI1 GLI3 GLIPR2 GLIS1 GLIS2 GLS GNA13 GNA15 GNAQ GNAS GNPAT GON4L GPBAR1 GPC3 GPC6 GPER1 GPI GPR132 GPR151 GPRC5A GPX1 GREB1 GREM1 GRIA2 GRIN1 GRN GSDMD GSK3B GSN H4C16 HAND2 HAS2 HBEGF HCAR1 HCRT HDAC1 HDAC10 HDAC2 HDAC3 HDAC4 HDAC6 HDGF HERC3 HEY1 HEYL HGF HGS HIC1 HIF1A HIF3A HLX HMG20A HMGB2 HMGXB4 HMMR HMOX1 HNF4A HNF4G HNRNPA2B1 HNRNPAB HNRNPU HOOK3 HOXA10 HOXA4 HOXC11 HOXC8 HOXD10 HOXD13 HPN HPS1 HSP90AA1 HSPA5 HSPB7 HTATIP2 HTR1A HTT HYAL1 ICMT ID1 ID2 ID3 IDH1 IDH2 IFITM3 IFNAR1 IFNB1 IFNG IFNGR1 IFNLR1 IGBP1 IGF1 IGF1R IGF2BP1 IGF2BP2 IGF2R IGFBP2 IGFBP3 IGFBP4 IHH IKBKB IKBKG IKZF1 IKZF4 IL10 IL10RA IL11RA IL13 IL13RA2 IL17A IL18 IL1A IL1B IL1R1 IL24 IL33 IL4 IL5 IL6 IL6R IL6ST ILK IMMT INHA INHBA INHBC INPP5F INS INSIG1 INSR IQGAP2 IQSEC1 IRAK4 IRF1 IRF2 IRF8 IRS1 IRS2 ISG15 ISLR ITGA11 ITGA9 ITGAM ITGAV ITGB1 ITGB2 ITGB3 ITGB4 ITGB6 ITGB8 IZUMO1R JAG1 JAK2 JAZF1 JDP2 JMY JUN JUNB KAT2A KCNIP3 KCNJ10 KCNK2 KCNMA1 KDM1A KDM2B KDM3A KDM4D KDM6B KDM8 KIF18B KIT KITLG KL KLF11 KLF16 KLF17 KLF2 KLF4 KLF5 KLF6 KLF8 KLHL42 KLK6 KLKB1 KMT2D KMT5A KRAS KRT14 KRT17 KRT18 KRT8 KRT80 L1CAM L3MBTL1 LACTB LASP1 LATS1 LATS2 LCN2 LDB1 LDHA LDLR LEF1 LEP LEPR LGALS1 LGALS3 LGALS3BP LGR4 LHX1 LIF LILRB1 LIMA1 LIN28A LIPC LIPE LMNA LMNB1 LMO2 LOX LOXL1 LOXL2 LRP1 LRP2 LRPAP1 LRRFIP2 LTB4R LTB4R2 LTBR MACC1 MACROH2A1 MAD2L2 MAFA MAFB MANF MAOA MAP2K3 MAP2K4 MAP2K7 MAP3K1 MAP3K14 MAP3K4 MAP3K5 MAP3K8 MAPK1 MAPK14 MAPK3 MAPK8 MAPK9 MAPKAPK2 MARCHF5 MAT1A MAT2A MAT2B MAZ MBD2 MBD3 MC3R MCAM MCL1 MCOLN2 MDM2 MECP2 MED1 MED13 MED15 MED16 MED24 MED4 MEDAG MEF2D MEOX2 MEST MET METTL14 METTL4 MFAP4 MFGE8 MFSD2A MGA MGAT3 MGLL MIA MIF MITF MKKS MKX MLX MMP1 MMP11 MMP12 MMP13 MMP2 MMP8 MMP9 MOAP1 MPC1 MRTFA MRTFB MSI2 MST1 MST1R MTBP MTCH2 MTDH MTO1 MTUS1 MUC1 MYB MYC MYD88 MYF6 MYO6 MYOC MYOCD NAE1 NAMPT NCAPG NCF1 NCOA1 NCOA2 NCOA3 NCOA5 NCOR2 NDST2 NEDD9 NEK7 NELFB NEO1 NET1 NEUROG1 NF1 NFAT5 NFATC1 NFATC3 NFE2L2 NFIC NFKB1 NFKB2 NFKBIA NFYA NHERF1 NKX2-1 NKX3-1 NLGN1 NLRP3 NME1 NME2 NMI NNMT NOP58 NOS2 NOS3 NOSTRIN NOTCH3 NOX4 NPC1 NPC2 NPM1 NPPC NPR1 NQO1 NQO2 NR0B2 NR1D1 NR1H3 NR1H4 NR1I2 NR1I3 NR2F1 NR3C1 NR3C2 NR4A1 NR4A3 NRAS NRDE2 NREP NRF1 NRG1 NRIP1 NRP1 NSRP1 NT5E NTRK2 NTRK3 NUCB2 NUCLEOLIN NUDT21 NUP210 NUPR1 OCLN OGA OGG1 OGT OLA1 OLFM2 OLFM4 OMA1 OPRM1 OSM OSMR OXSR1 P2RX4 P2RY1 P2RY12 P4HA2 P4HB PADI2 PAK1 PAK2 PANX1 PARG PARK7 PARP1 PAX3 PAX5 PAX7 PBRM1 PCBP1 PCGF2 PCLAF PCSK9 PDCD10 PDCD4 PDCD5 PDE4A PDE4D PDGFA PDGFB PDGFRB PDIA3 PDK1 PDLIM1 PDLIM2 PDPN PEBP4 PECAM1 PER2 PEX14 PFN2 PGF PGR PHF2 PHLDA1 PIEZO1 PIK3CA PIK3CG PIK3R1 PIN1 PINK1 PITX2 PIWIL1 PKD1 PKHD1 PKM PKNOX2 PKP2 PLA2G10 PLA2G4A PLA2G5 PLA2G6 PLAU PLAUR PLCB1 PLCD1 PLCE1 PLCG2 PLIN5 PLK2 PLK4 PLPP3 PNN PNPLA1 PNPLA2 PODXL POLR2M PON1 PON3 POU5F1 PPARA PPARD PPARG PPARGC1A PPID PPM1B PPP1R18 PPP2R5E PPRC1 PRDM1 PRDM16 PRDM5 PRDX2 PRF1 PRKAA1 PRKAA2 PRKAB2 PRKAR1A PRKCA PRKCB PRKCD PRKCE PRKCG PRKCZ PRKDC PRKG1 PRMT1 PRMT2 PRNP PROC PROCR PROM1 PROP1 PSEN1 PSEN2 PSMB11 PSME3 PTAFR PTBP3 PTEN PTGER2 PTGER3 PTGER4 PTGES PTGIS PTGS1 PTGS2 PTH1R PTK2 PTP4A3 PTPN11 PTPN3 PTPN6 PTPN9 PTPRE PTPRJ PTTG1 PTX3 PURA PURB PYCR1 QKI RAB11A RAB11FIP1 RAB27A RAB4A RAC1 RAC2 RAD51AP1 RAD51C RAI14 RALA RALBP1 RANBP2 RARA RASAL2 RASSF8 RB1 RBBP8 RBBP9 RBCK1 RBM14 RBM3 RBM39 RBPJ RCE1 RCOR1 RDH10 RDH16 RELA REST RETNLB RETREG3 RFX1 RFXANK RGS2 RGS6 RHBDD1 RHO RHOA RICTOR RNASEL RNF11 RNF111 RNF187 RNF40 RNF5 ROCK1 ROR1 ROR2 RORC RPL22 RPL39 RRAS2 RRM2 RRM2B RRP1B RTN4R RUNX1 RUNX2 RXRA RXRB RXRG RYK RYR2 RYR3 S100A14 S100A4 S100A8 S1PR2 S1PR3 S1PR4 SAA1 SAMSN1 SASH1 SATB2 SAV1 SBDS SCAP SCARB2 SCD SCGB1A1 SCGB3A2 SCN1B SCUBE3 SCX SDC1 SDCBP SDHB SEC24A SEMA7A SENP1 SENP6 SENP7 SERPINA3 SERPINB4 SERPINB7 SERPIND1 SERPINE1 SERPINH1 SESN2 SETD2 SETDB1 SF1 SFN SFRP1 SFRP4 SFRP5 SFTPC SFTPD SGMS2 SGO1 SGO2 SGPP2 SH3BP2 SH3KBP1 SHMT2 SIAH1 SIAH2 SIM2 SIN3A SIRT1 SIRT6 SIX1 SIX3 SIX5 SKI SKIL SLC11A1 SLC12A3 SLC12A6 SLC15A4 SLC2A1 SLC39A13 SLC39A6 SLC47A1 SLC4A7 SLC8A1 SLC9A1 SLC9A6 SLPI SMAD1 SMAD2 SMAD3 SMAD4 SMAD7 SMARCA2 SMARCA4 SMARCA5 SMARCD1 SMC1A SMOC2 SMPD1 SMTNL1 SMURF2 SNAI1 SNAI2 SNX27 SOCS1 SOCS6 SOD1 SORL1 SOX11 SOX2 SOX9 SP1 SP3 SP7 SPARC SPDEF SPHK1 SPI1 SPIB SPP1 SPRR3 SPRY1 SPTLC2 SPZ1 SQSTM1 SRC SRF SRSF1 SRSF2 SRSF6 SSTR2 ST6GAL1 ST6GALNAC1 STAT1 STAT3 STAT5A STAT5B STAT6 STEAP3 STIM1 STK11 STK24 STK26 STK3 STK39 STK40 STRN STX18 SUCNR1 SUCO SULF2 SUZ12 SYNCRIP TAC4 TACSTD2 TAF4 TAFAZZIN TAL1 TANK TARDBP TBK1 TBX21 TBX5 TBXA2R TCF12 TCF3 TCF4 TCF7L2 TCOF1 TEAD1 TEAD2 TEAD3 TEAD4 TERF2 TET1 TET3 TEX11 TFAP2A TFAP2B TFAP2C TFCP2 TFEB TFF1 TFR2 TFRC TGFB1 TGFB1I1 TGFB2 TGFBI TGFBR1 TGFBR2 TGFBR3 TGIF2 TGM2 THBS1 THBS2 THBS4 THEM4 THRA THRAP3 THRB THY1 TIA1 TICAM1 TIGAR TIMP2 TIMP3 TIRAP TJP1 TLE3 TLN1 TLR2 TLR3 TLR4 TLR5 TLR7 TLR9 TMBIM1 TMEM106B TMEM165 TMPO TMTC3 TNC TNF TNFAIP3 TNFRSF11A TNFRSF11B TNFRSF13B TNFRSF14 TNFRSF1A TNFRSF1B TNFSF14 TNFSF15 TNPO3 TOLLIP TOPBP1 TP53 TP53BP2 TP53INP1 TP63 TP73 TPH1 TPM3 TRAF3 TRAF3IP2 TRAIP TRB TREM2 TRIB1 TRIM24 TRIM25 TRIM28 TRIP13 TRMT13 TRPC3 TRPS1 TRPV4 TSC1 TSC2 TSPAN33 TSPAN8 TSPO TUBB4A TUBG1 TUSC3 TUT1 TWIST1 TWIST2 TXN TYRO3 TYROBP UBA1 UBA2 UBD UBE2E2 UBE2E3 UBE2K UBE2O UBE3A UBP1 UBQLN1 UBR5 UCP1 UGDH URM1 USP15 USP18 USP2 USP22 USP4 USP7 USP8 VAV2 VAV3 VCP VDR VEGFA VGLL3 VHL VWF WAC WASF3 WBP11 WDR4 WDR5 WDR73 WFS1 WIF1 WNT1 WNT3 WNT3A WNT4 WNT5A WT1 WTAP WWOX WWTR1 XDH XPA XPO1 XRCC6 YAP1 YBX1 YOD1 YTHDC1 YY1 ZBTB10 ZBTB16 ZBTB17 ZBTB18 ZBTB7B ZC3H11A ZC3H12A ZDHHC2 ZEB1 ZEB2 ZFHX3 ZFYVE9 ZIC1 ZIC5 ZMIZ1 ZMIZ2 ZMPSTE24 ZMYND10 ZNF100 ZNF106 ZNF24 ZNF254 ZNF281 ZNF429 ZNF43 ZNF431 ZNF528 ZNF665 ZNF708 ZNF750 ZNF85 ZNF91

Column: 41588_2024_1819_MOESM6_ESM.xlsx-Fig_2_d-gene
Genes (93): AEBP1 ANP32B ASPN C1QA CALD1 CCDC80 CCL2 CCND1 CD24 CDH11 COL12A1 COL14A1 COL18A1 COL1A1 COL1A2 COL3A1 COL4A1 COL4A2 COL5A1 COL5A2 COL6A1 COL6A2 COL6A3 COL8A1 COMP CRIP1 CTHRC1 CTSB CTSE CXCL8 DCN DERL3 DHCR24 ELN FBLN1 FN1 FSTL1 FSTL3 GJA1 GPX3 HIF1A HLA-DRB5 HOPX ICAM1 IGFBP3 IGFBP5 IGFBP7 JCHAIN KRT17 KRT19 KRT7 KRT8 LUM LYZ MFAP4 MGP MICAL2 MMP11 MMP2 MT1E MT1X MT2A MYADM MYLK NAMPT NBL1 NID1 OGN PALLD PODN POSTN PRELP PTGIS SERPINA1 SERPINE1 SERPINH1 SFN SFRP2 SFRP4 SOD2 SPARC SPOCK2 SPON1 SULF1 TACSTD2 THBD THBS1 THBS2 THY1 TNC TPM1 TXNDC5 VCAN

Column: 41588_2024_1819_MOESM7_ESM.xlsx-Fig_3_f_upstream-Upstream_Regulators
Genes (18): BRD4 GLIS1 IFNG ISG15 MRTFB NPM1 SAFB SORL1 SPDEF STAT1 STX18 TEAD1 TEAD2 TEAD3 TEAD4 TGFB1 TGFB2 TP73

Column: 41588_2024_1819_MOESM7_ESM.xlsx-Fig_3_g_NicheNet-test_ligand
Genes (34): APOE BMP5 CCL21 CD274 CELSR1 COL4A1 COL5A3 CXCL11 CXCL12 DSC3 FAM3D IL1B INHBA ITGAM LAMB2 MMP13 MMP9 NAMPT NECTIN1 PDGFB PIK3CB PKD1 PLXNB2 PTGS2 SELPLG SEMA5A SFRP2 SPP1 TGFB1 TGFB3 TNC VEGFA VWF YARS1

Column: 41588_2024_1819_MOESM9_ESM.xlsx-Fig_5_c-gene_hs
Genes (465): ABCA3 ACAA2 ACKR1 ACKR3 ACP5 ACSL1 ACTA2 ACTG2 ADAMTS1 ADAMTS2 ADGRG1 AEBP1 AGER AGR3 AIF1 ALDH2 ALOX5AP ANKRD1 ANXA1 ANXA3 AOC3 APOC1 APOD APOE AQP3 AREG ARHGAP45 ARHGDIB ARHGEF1 ARL4C ASPN ATF3 ATP13A3 ATP1A1 ATP5IF1 ATP6V1C2 BAX BCAT1 BIRC5 BMP1 BPIFB1 BST2 C11orf96 C16orf89 C19orf33 C1QA C1QB C1QC C1QTNF3 C1R C1S C1orf116 C3 C3AR1 C5 CA3 CAT CCDC3 CCDC80 CCL2 CCL21 CCN2 CCNB1 CCND1 CCR2 CD14 CD163 CD24 CD248 CD44 CD52 CD53 CD79A CD9 CDC20 CDH1 CDH3 CDK1 CDK19 CDO1 CFD CHCHD10 CHI3L1 CIB1 CILP CKAP2 CKS2 CLDN18 CLDN3 CLDN7 CLEC3B CLIP4 CLK4 CLU COL11A1 COL12A1 COL14A1 COL15A1 COL16A1 COL18A1 COL1A1 COL1A2 COL23A1 COL3A1 COL4A3 COL5A1 COL5A2 COL5A3 COL6A2 COL6A3 COL8A1 COL8A2 COLGALT1 COMP CORIN CORO1A COX4I2 COX7A1 CPA3 CPE CPXM2 CREG1 CRLF1 CST6 CTHRC1 CTSB CTSC CTSH CTSK CTSS CXCL12 CYB561A3 CYB5A CYP4B1 CYSTM1 DBP DCN DEPP1 DES DKK3 DMBT1 DNAJC15 DSG2 DSP ECT2 EDIL3 EDN1 EDNRB EGR1 ELN ELOVL1 EMC4 EMILIN1 ENAH ENC1 EPCAM EXOSC7 F13A1 F3 FABP4 FABP5 FAM107B FBLN5 FBN1 FBP1 FCER1G FHL2 FIBIN FN1 FNDC1 FOS FOXJ1 FRZB FSTL1 FXYD3 FXYD6 GADD45B GALNT18 GAPDH GDF15 GLUL GNG5 GOLM1 GPAM GPC1 GPM6A GPNMB GPRC5A GPX8 GREM1 GSTO1 GTF2I GUCY1A1 HBEGF HCLS1 HDC HES1 HHIP HMGB2 HMOX1 HPGD HSD17B4 HSPB1 HSPB6 HSPG2 HTRA1 HTRA3 HVCN1 ICAM1 ID1 ID4 IDH2 IFI30 IFT57 IGF1 IGFBP3 IGFBP5 IGFBP6 IKBKB IL1RN IL33 IL4R IL7R INHBA ISLR ITGAL ITGB2 ITGB5 ITGB6 ITGBL1 JAG1 JCHAIN JUNB KIF23 KRT17 KRT18 KRT19 KRT7 KRT8 LAMB3 LAMC2 LAPTM4B LAPTM5 LARS2 LCN2 LEPR LGALS1 LGALS3 LHFPL2 LIPA LMNA LOX LPCAT1 LPL LRRC15 LRRK2 LSP1 LTBP2 LTF LUM MALL MALT1 MAPRE3 MARCO MBIP MDK MDM2 MEST MET MFAP4 MFAP5 MFSD2A MGST1 MKI67 MLPH MMP12 MMP14 MMP2 MMP23B MMRN1 MRC1 MRC2 MS4A7 MSLN MSR1 MTUS1 MUC1 MUC5B MUSTN1 MXRA8 MYH11 MYH14 MYLK MZB1 NAPSA NBL1 NCF1 NCOA4 NDNF NDUFA12 NDUFB2 NDUFC2 NME5 NPC2 NR1D2 NR4A1 NRARP NREP NRGN NTRK2 NUPR1 ODC1 OLFML2B OLR1 OSMR PCBD1 PCDH7 PDGFRB PDIA4 PDK4 PFN2 PHLDA3 PIGR PLAAT3 PLAC8 PLCG2 PLD3 PLD4 PLPP3 PLXNB1 PLXNB2 PML POLR2L POSTN PPIC PPP1R12B PRNP PRX PSMB6 PTGR1 PTGS2 PTK7 PTPRF PXDN RAC2 RACGAP1 RAN RASSF2 RBM47 RETREG1 RGCC RGS4 RGS5 RNF213 RNH1 RRAD RTKN2 RUNX1 S100A11 S100A14 S100A2 S100A4 S100A6 S100A8 S100A9 SCARA5 SCGB3A1 SCGB3A2 SCNN1B SCNN1G SDC1 SEC11C SEC14L3 SEMA3E SERPINE1 SERPINE2 SERPINF1 SFN SFRP1 SFRP2 SFRP4 SFTPD SGK1 SLA SLC11A2 SLC12A2 SLC15A3 SLC16A1 SLC16A3 SLC20A1 SLC34A2 SLC39A8 SLC40A1 SLIT3 SLPI SMAD6 SMOC2 SNX7 SOCS3 SOD2 SOD3 SPI1 SPINK1 SPINT1 SPINT2 SPMIP6 SPOCK2 SPON2 SPP1 SSC5D ST14 ST3GAL4 ST3GAL5 STAB1 STEAP4 STMN3 SUB1 SULF1 SUPT4H1 SUSD2 SWAP70 SYNPO2 TACSTD2 TAGLN TAP1 TAX1BP3 TCF21 TF TGFBI TGM1 TGOLN2 THBS1 THBS2 THBS3 THY1 TMC4 TMEM100 TMEM130 TMEM258 TMEM50B TMPRSS2 TNC TNFAIP3 TNIP3 TNXB TOMM7 TOP2A TP53INP1 TPM1 TPM2 TPPP3 TREM2 TRMT112 TUBA1A TUBA1C TYROBP UBE2C UNC93B1 UQCR10 VCAM1 VMP1 VWF WDFY4 WFDC2 WIF1

Column: 41588_2024_1819_MOESM9_ESM.xlsx-Fig_5_d-Upstream_Regulator
Genes (96): ABCB4 ADAM12 AHR AMBRA1 APOE ARID1A BHLHE40 BMP7 CAV1 CCN2 CCN5 CCR2 CD44 CDKN1A CDKN2A CEBPB COL5A1 CPXM1 CTNNB1 DDR1 DLX1 ELOVL3 ERBB2 FAS FKBP10 FOS FTO GLI1 GLIS1 GRIN1 HIF1A HMG20A HTT IFNG IGF2BP1 IGFBP2 IKBKB IL10 IL4 INHA ISG15 JUN KLF11 KLF6 LACTB LDLR LRP1 LRRFIP2 MAP3K14 MET MRTFA MRTFB MTDH NEUROG1 NFE2L2 NOX4 NPM1 PGR PIK3CA PPARG PPARGC1A PSEN1 PSMB11 PTEN RNF5 ROCK1 RRAS2 RUNX2 SEMA7A SFTPC SLC15A4 SMAD3 SMARCA4 SORL1 SPDEF STAT3 STAT6 STK26 STX18 TAF4 TAFAZZIN TEAD1 TEAD2 TEAD3 TEAD4 TGFB1 TGFBR2 TLR9 TMPO TNF TP53 TP63 TP73 VDR YAP1 ZEB1

Column: 41588_2024_1819_MOESM14_ESM.xlsx-Extended_data_Fig_5_a-gene
Genes (81): ABCG1 ALOX5AP APOE ARPC1B ATP6V0D2 AXL B2M BST1 C1QA C1QB C1QC CD300LF CD44 CD53 CD68 CD84 CD9 CEBPB CFL1 CLEC6A COTL1 CRIP1 CSTB CTSB CTSC CTSD CTSK CTSL CTSS CTSZ CYBA CYBB F7 FABP5 FCER1G FCGR2B FTH1 FTL FXYD5 GDA GM2A GPNMB GPX1 GRN HEXB IFI30 ITGAX ITGB2 LAPTM5 LCP1 LGALS3 LGMN LITAF LPL MCEMP1 MMP12 MPEG1 MRC1 MSR1 NCEH1 NCF1 OLR1 PLD3 PLD4 PLEK PSAP SGK1 SIRPA SLA SOAT1 SPP1 SULF2 TBXAS1 TCIRG1 TGFBI TLR2 TMSB4X TNFAIP2 TREM2 TYROBP VIM
